Source: Rummagene, which extracts columns of genes from supplementary tables. Genes are given as human symbols even where the study used another organism, and not in the table's order.

Genes (7): LEO1, CDC73, SKIC8, EP300, RTF1, PAF1, CTR9
Column: ADVS-12-2411082-s002.xlsx-Table_S1-Table_S1_Identification_of_SEI1_that_binds_to_PAF1c_or_CBP_p300_complex_in_myeloma_cells_using_mass_spectrometry

Genes (12): GAPDH, HAVCR2, SERTAD1, BRCA1, IRF7, TIGIT, TP53BP1, STING1, CD274, TOX, PARP1, LAG3
Column: ADVS-12-2411082-s002.xlsx-Table_S4-Table_S4_Primers_for_real-time_reverse_transcription_PCR_analysis

Paper: PMC12097018
